Paper: PMC3733494
Gene lists read by software from the paper's tables and supplementary files (Rummagene). Names were converted to human gene symbols, whatever the organism studied; row order is not kept.

Column: v1.xml-Table_2-Gene_name
Genes (10): IFIT2 KLF4 NR4A3 IFIT3 CDKN1A FOSB EGR1 FOSL2 DUSP10 FOS
